Paper: PMC10879513
Source: Rummagene, which extracts columns of genes from supplementary tables. Genes are given as human symbols even where the study used another organism, and not in the table's order.

Column: 41598_2024_54084_MOESM2_ESM.xlsx-GSE46517-The_list_of_commonly_differentially_expressed_genes; 41598_2024_54084_MOESM2_ESM.xlsx-GSE3189-The_list_of_commonly_differentially_expressed_genes
Genes (224): KRT23, MYOF, KLF5, SCEL, SPINK5, EVPL, CALML5, ELOVL4, TUBB2B, KRT14, SERPINB2, FGFR3, EPS8L2, POF1B, GJB1, HLF, PKP1, FBLN2, MYL9, SCGB1D2, CRIP1, CA12, ANK3, EPHX2, TP63, CXCL14, TUBA4A, EFEMP1, TRIB2, PAMR1, DPT, PTPRF, ALOX12B, LZTS1, SEMA3F, SPINT2, DEFB1, HSPB8, PSORS1C2, DKK3, TNFRSF25, KLK10, AZGP1, DCN, MFAP4, ANO1, GJB5, ALDH3B2, ABLIM1, ALOXE3, FERMT1, SOSTDC1, CYP26B1, NMU, KLK11, SLCO3A1, DES, PTK6, TACC2, ACKR1, KRT7, SLC24A3, KRT6A, ALDH3A2, LYPD3, DSG1, TAGLN, GJA1, DST, CRCT1, TIAM1, LY6D, S100A14, CYP4B1, KPLCE, TUFT1, EMX2, WIF1, GJB3, KRT10, ACTG2, PHYHIP, CST6, COL17A1, LAMC2, CHP2, CWH43, MMP28, KLK7, KRT1, KRT2, CCN5, TRIM29, LRIG1, MAPK13, DSP, SOX15, LCE2B, DUSP4, PID1, DUOX1, SLURP1, TMEM45A, SERPINE2, KRT16, FBLN1, TPM2, SERPINB5, CYP3A5, MAP7, KRT15, CDS1, KRT19, CNN1, EDNRB, ADIRF, INAVA, PALMD, CD24, IRX4, DOK4, CLCA2, CA2, JUP, EFS, RENBP, EREG, IL37, DSC1, KCNK7, NTRK2, SPRR1B, ITGB4, HOPX, CA6, PDGFRL, RAPGEFL1, GAL, ARNT2, GNAL, VDR, SERPINB7, PDZD2, PLPP3, KRT6B, MUC1, CALML3, SPP1, C1orf116, FCGBP, ALDH2, GATA3, LEF1, CSTA, AQP3, S100A2, CITED1, CDSN, S100B, AHNAK, EHD2, RGS20, ETV1, SOX10, KLF4, FLG, BCL11A, COL7A1, RAB25, EPHX3, CRYBG2, SLC15A1, CFD, SDC1, SCNN1B, KRT5, ACSBG1, EGFR, PPP1R13L, CXCL12, DSC3, TACSTD2, MFAP5, CDCP1, IL1R2, PCSK2, GATM, FHL1, FGFR2, GPR87, ZNF750, SFN, ASS1, ADH1B, COBL, HLA-DQB2, PPL, SPINT1, EPHB6, IGFBP5, NFIB, F2RL1, CITED2, MYH11, SCNN1A, COL4A5, BBOX1, CXADR, ETV5, EMP2, MAOA, CCL27, NEBL, TNNT1, POU2F3, GDF15, CLU, S100A1, NET1, SPRR1A, MYLK, PHLDA1, F3, EXPH5

Column: 41598_2024_54084_MOESM3_ESM.xlsx-Sheet1-MAD1L1
Genes (44): NTRK3, PPL, PPP1R1A, DUSP4, CFD, TYR, AP3D1, GDF15, PLEC, PKP1, PLXNC1, SERPINB5, GPR143, ANP32A, LZTS1, KRT15, TOP2A, SCGB1D2, UBE2S, FGFR2, ACTB, HSPH1, HSP90AB1, PMEL, SCGB2A1, PIP, UBE2M, FABP4, C3, HOPX, KRT5, ABHD2, PRKCSH, CXCL14, FGFR3, GAPDH, TACSTD2, DSP, KRT14, RBP4, AQP3, SDC3, SCGB2A2, PHACTR1

Column: 41598_2024_54084_MOESM3_ESM.xlsx-Sheet2-group
Genes (49): FGFR3, FABP4, TOP2A, TNXB, PPL, SCGB2A1, DSP, CERS1, PLXNC1, DUSP4, LGALS7B, GAPDH, CXCL14, SCGB1D2, UBE2M, CFD, TYR, HOPX, AP3D1, PMEL, C3, UBE2S, GPR143, KRT15, PRKCSH, NTRK3, ABHD2, KRT5, RBP4, GDF15, HSPH1, AQP3, SERPINB5, KRT14, PIP, ANP32A, SCGB2A2, FGFR2, LZTS1, SDC3, HSP90AB1, MAD1L1, PKP1, TACSTD2, PLEC, ACTB, TUBB2B, PHACTR1, PPP1R1A

Column: 41598_2024_54084_MOESM4_ESM.xlsx-Sheet1-Gene_symbol
Genes (45): IGF2BP3, KRT5, CDSN, POF1B, DSG1, CXCL13, SERPINB5, SPP1, PRAME, KRT2, S100B, BIRC7, PLA1A, DUSP4, FLG, TACSTD2, CALML5, CST6, KRT1, LY6D, SFN, KRT15, KRT14, GDF15, MAGEA6, GZMB, EDNRB, GATA3, SNX10, EFNA3, KRT6A, ETV1, RGS1, MIA, KCNJ1, SERPINE2, SLC16A4, TRIB2, FGFR3, PKP1, COL17A1, S100A1, TRIM29, MAGEA12, DSP

Column: 41598_2024_54084_MOESM4_ESM.xlsx-Sheet2-group
Genes (47): CDSN, FLG, EFNA3, COL17A1, TRIB2, SNX10, GATA3, TACSTD2, KCNJ1, EDNRB, SERPINE2, ETV1, DSP, PLA1A, MAGEA6, SPP1, UBD, CXCL13, LY6D, LGALS7B, GZMB, SFN, KRT2, S100A1, POF1B, FGFR3, CST6, KRT14, GDF15, KRT15, SLC16A4, DSG1, KRT5, PRAME, SERPINB5, IGF2BP3, KRT6A, MIA, TRIM29, DUSP4, PKP1, MAGEA12, BIRC7, S100B, KRT1, RGS1, CALML5
